Gene lists read by software from the paper's tables and supplementary files (Rummagene). Names were converted to human gene symbols, whatever the organism studied; row order is not kept.

Genes (9): AKAP13, ALPK3, CHFR, CSMD2, GOLGA3, LARS1, LEMD2, MCM3, MLN
Column: 41467_2026_76204_MOESM1_ESM.pdf-165-Gene

Genes (12): NUCB2, PIK3C2A, PLAC8L1, RBM27, RPS13, SEC11A, SGCZ, SH3RF2, SLC28A1, WDR73, ZNF592, ZSCAN2
Column: 41467_2026_76204_MOESM1_ESM.pdf-166-NMB

Genes (11): BNC2, EPAS1, OAS1, OAS2, OAS3, POU2F3, TBX15, TLR1, TLR10, TLR6, WARS2
Column: 41467_2026_76204_MOESM3_ESM.xlsx-Supplementary_Data_4-Supplementary_Data_4_Per-sample_overlap_of_archaic_introgressed_fragments_with_14_known_candidate_genes

Paper: PMC13542231
